Paper: PMC3838912
Source: Rummagene, which extracts columns of genes from supplementary tables. Genes are given as human symbols even where the study used another organism, and not in the table's order.

Column: v1.xml-Table_I-Gene
Genes (69): NECTIN3 MPDZ CDH2 CLDN14 SCRIB TJP2 CTNND1 AFDN F11R OCLN PARD6B CLDN19 PATJ CTNNA1 CLDN3 CLDN1 NUMB CLDN20 DLG1 CTNNB1 CLDN16 CLDN10 MPP7 CGN PARD3 CTNNAL1 CLDN8 MAGI3 CLDN6 WNK4 CLDN15 CTNNBL1 SYMPK CDH1 CLDN2 CDH3 CLDN4 TJP1 CLDN17 PALS1 NECTIN1 MAGI1 CLDN12 FOXA1 MAGI2 NECTIN2 LLGL1 HNF4A CXADR PTPRM CRB3 CLDN18 CLDN11 CLDN9 PRKCZ FOXA2 STK11 DLGAP5 JAM3 AMOT CLDN5 JAM2 PRKCI YBX3 PTEN TJP3 CTNNBIP1 MPP1 CLDN7
